Paper: PMC10179236
Gene lists read by software from the paper's tables and supplementary files (Rummagene). Names were converted to human gene symbols, whatever the organism studied; row order is not kept.

Column: ijms-24-08104.nxml--Gene
Genes (5): MT-CO2, CDKN2A, MLH1, CDH1, DAPK1
